Paper: PMC4378920
Source: Rummagene, which extracts columns of genes from supplementary tables. Genes are given as human symbols even where the study used another organism, and not in the table's order.

Column: pone.0121586.pdf-1-Unnamed_0
Genes (5): IFI27 CCNB1 NUP54 TPR CCND1
